Paper: PMC6335583
Gene lists read by software from the paper's tables and supplementary files (Rummagene). Names were converted to human gene symbols, whatever the organism studied; row order is not kept.

Column: v1.xml-Table_2-Locus
Genes (5): MT-ND1 MT-CO1 MT-ND5 MT-ND4 MT-ND6
